Gene lists read by software from the paper's tables and supplementary files (Rummagene). Names were converted to human gene symbols, whatever the organism studied; row order is not kept.

Genes (6): MAMLD1, ATP5PF, F12, F9, F3, ERMAP
Column: peerj-05-2852-s001.xlsx-PRS_Warm_season-Treatment; peerj-05-2852-s001.xlsx-PRS_Cold_season-Treatment
Caption: Raw data of the PNR and PRS experimentsSupporting information: raw data of the four experiments (warm and cold seasons of PNR and PRS)  Click here for additional data file

Paper: PMC5217524
